Source: Rummagene, which extracts columns of genes from supplementary tables. Genes are given as human symbols even where the study used another organism, and not in the table's order.

Genes (1983): PRDM15, RSRC2, MPZL1, SCNM1, MIGA1, RRAD, LYAR, SP100, C2CD5, ZFAND2B, PGAM1, BORA, TGIF2, NCAPD2, BRD9, DAPK1, ANKDD1B, JUND, UBXN1, LMO7, LEO1, LIG3, SART1, PRORP, TSSC4, THRAP3, DCAF8, ZNF99, UBR5, CARHSP1, RNF31, HRH1, EPN1, HIVEP1, MSANTD3, EIF3G, CTNND1, AKNA, STK32C, DPP10, KHSRP, C9orf40, NRDC, GPHN, ZNF768, MRPS16, INTS12, XIRP2, PEBP1, PAK2, COBLL1, WBP4, EIF4A1, BRD4, ASAP2, STK3, RRAS2, RUNX2, SETD1A, ATXN2L, GATAD2B, CIC, FAM76B, RER1, ZNF585A, SLX4IP, TIGD1, SMARCA4, PARN, PPIL4, TLE3, PTBP1, MTMR14, ANKS1A, AP1AR, CSTF2T, UTP3, TBC1D10A, WDR26, PPP1R14C, TRAFD1, ZNF639, PPP1R10, CDC5L, PGK1, STOML2, CSRP1, TRIM28, SDAD1, BAG3, PDCL, KDM3B, DNAJA1, HSP90AA1, TERF2IP, CLIP2, SLC27A2, SYNE1, ARL6IP4, HAUS3, MYOF, ZBTB49, TSC22D4, ING5, RRP1B, BUD13, ANKRD17, PBDC1, LCOR, FAM114A2, TGOLN2, NAA15, FTSJ1, ATXN2, SRSF2, RB1, MAP2K1, PIP4P1, MINDY1, GTPBP4, TLN1, MYEF2, BIN1, KCTD12, PCNT, PPP1R3E, KRI1, USP7, EXOC1, GPN1, HECTD1, HSPD1, DPYSL2, BACC1, DDX55, SCAF1, DNMT1, MEF2A, CLDN12, MRC2, TC2N, PNPLA6, RBBP8, CCNL2, TATDN2, TOR1AIP1, CDC23, SH2D3A, SLC6A15, TXNDC9, SASH1, ERCC6L, CNTNAP3, GATAD2A, MIS18BP1, BLOC1S3, PDS5B, RSL1D1, TTC4, GPBP1, TMPO, ATN1, PABIR2, RRM2, COIL, OLFML2A, SSX7, CTPS1, CNGA3, TMEM131, PA2G4, PTK2, CHMP3, MREG, RAD54L2, ZC3H13, SUDS3, STRN4, RBL1, U2AF2, WDR20, AHNAK, XPC, NSFL1C, MUC16, CRTC2, TPD52, MKI67, MORC2, NOC2L, SCFD1, CLASP1, OR51E2, CLN6, TIMM8A, MAPKAP1, SOX13, SRRM2, SNRNP70, OGFR, ARHGAP26, SEC31A, RANBP3, SSR1, FOSL2, WAPL, ELOA, RAB3GAP1, ZKSCAN8, ZCRB1, ZNF148, HDAC1, PABPN1, HMGA2, TUBGCP5, ARMH4, CCAR2, TRAF2, CDK16, ARHGAP10, MEPCE, AAAS, PEX19, TNRC6B, SLC12A4, SART3, AKAP17A, RABGAP1, FUNDC2, SLTM, WAC, DUOXA1, SLC7A6OS, NUP214, RFTN1, PRCC, PTPN14, ITGB1, PSMF1, ZHX3, UBE4B, KIAA1191, RAB11FIP5, BYSL, KHDC4, YRDC, PGM2L1, BLTP3A, ANKS1B, RBM26, LRRN1, KIF21A, SNX16, VEZT, TK1, DDX54, MAVS, ABCF1, MSANTD4, EHD1, EEF1D, UBA1, BUB1B, BRIP1, CCNK, RPS2, MAP3K7, MTA1, KXD1, CAP2, ZNF593, RBM15B, RPRD2, USP15, EHD2, GAB2, NAA10, PLPP2, COL17A1, PHACTR4, TNFRSF10D, ATG4B, GPATCH2L, HSPA4L, TMEM230, SEC16A, MAP3K2, STRN3, NUP98, MED26, SRSF6, SIRT1, FLCN, MCM2, IGFBP1, NOB1, UVSSA, MAX, MTFR1, OXSR1, NDE1, WTAP, STX4, MSANTD2, TMX2, MME, ZNF609, RBBP6, PKN2, TOM1L1, FCHSD1, TAOK1, RABEP1, HJURP, ITGB8, RIN1, WDHD1, IQCN, SEC61B, ZC3H18, IRS2, TREX1, DNAJC17, CLASP2, DGCR8, HNRNPK, LYN, AGRN, RAB15, ITGA9, BRPF1, CCDC9B, OCIAD1, MON1A, HERC1, POLR3E, ARSL, CNOT2, MATR3, CKAP5, MMS19, DCBLD2, ZRANB3, FBXO28, MAP3K11, TMEM45A, FRAS1, RBM17, ENTR1, FLRT3, ADGRF5, TMEM132A, SETSIP, AKAP11, ADGRA3, TUBB3, ARHGEF5, NADK, PKD2, PKP3, RELL1, WFS1, STIM1, TFIP11, FXR1, CPD, STAT3, TRERF1, TOP2A, ROBO1, FLII, STUB1, CBX3, KIF1C, ATP2B1, LBR, NELFE, CMTR1, PRPF38A, PNN, RBM39, DRC5, RBM6, MICALL1, USP20, PLEKHA6, RPL14, DOCK7, ZNF529, SCML2, PRPH, LRWD1, SP110, MTX3, CABLES2, RELN, EIF5B, MARCKS, ERRFI1, SFSWAP, GSE1, DFFA, SUPT5H, FKBP4, GUCY1A2, RAF1, UIMC1, CARMIL1, CAP1, GOLGB1, NAV2, EIF4A3, PTPRN, STAT1, AFAP1, LARP1, DAB2, MANBA, KLC1, EPB41L4B, TACC2, PPP6R3, NUMA1, OSTM1, EIF2S2, ZDHHC20, PHLDB2, LRRFIP2, CLASRP, ZNF830, PTTG1IP, PRPF40A, AHNAK2, MDP1, PHF21A, PSME4, BRD2, TAF15, STIP1, EGFR, SSRP1, BAG4, LIMA1, TFPT, TIMP4, SDE2, EIF4G2, SYAP1, CLCA4, MCM10, CLSPN, TMEM221, GIP, CCNH, YBX3, GRAMD2B, YTHDC1, ARHGAP35, PRP4K, NOLC1, NTSR2, POLR1G, STK10, IRF2BPL, SACK1G, PHRF1, ZMYND8, CUL4A, LRIF1, SKA3, NANS, RLIM, NCAPH2, EIF3B, CD2AP, PRRC2C, ITGA3, DHX34, BABAM1, IGSF3, UBL7, EBLN1, SEMA6D, GPSM1, MSN, TNP2, KCTD3, SVIL, ATXN1, KIF4A, PIAS1, TMEM209, SEC22B, CHEK1, ILF3, ARHGAP18, TENT4B, FGD6, HNRNPA2B1, SNX15, BCL10, ATAD2B, AKAP12, PREP, IL6ST, EML4, EHBP1, SETX, GDAP2, YWHAQ, LARP1B, SEMA4B, TBC1D15, NFIC, COPS3, IL1A, CORO7, CCDC6, SDC2, CDC25C, TACC1, SIPA1L1, ZBTB21, C1orf52, ZNRF2, PUS1, MLPH, ELL, AMBRA1, CTR9, MRPL2, SMN1, OTUD7B, CCDC8, ASAP1, PDLIM5, ARHGAP12, TRIP11, OSBPL6, RUSC1, ZNF106, TAX1BP1, BOP1, BAZ1A, GPC5, FAM174C, CENPF, RIF1, ENDOD1, FUNDC1, C5orf24, STARD10, MET, EPHB2, AMPD2, POLR3C, GPBP1L1, KIF7, MCM4, SCAMP1, TMEM87A, TPI1, PTMA, PAGR1, MED24, MSH6, NHERF1, CEP55, BZW2, RTL1, DIRAS1, ARHGAP1, GAPVD1, MAP7D1, EIF4G3, SHC4, FAM53C, FMNL2, SMC4, ZNF700, CSNK1E, IZUMO2, ARFGAP1, TCEA1, TEX264, STRN, GMPS, NUP155, PKN1, MAPK8IP1, QSOX2, YAP1, DDX51, ITGA2, EIF3I, HDGFL2, POLR2A, ESF1, CCNT2, KMT2B, SPECC1, EPRS1, RBM12, PWWP2A, PPM1A, KMT2D, MTSS2, SEC22A, ARHGEF18, DNAJB6, RALGAPA2, TUBA1C, BAZ2A, ESAM, CELSR3, ALG3, KDM2A, PCBP1, MACO1, GLCE, PDLIM4, BCL2L12, GPKOW, RPL13, BCL9L, FANCD2, SF1, EDC4, DMXL1, CDC20, SLAIN2, PNISR, EPS8, PATL1, RBM7, EBAG9, MAP7D3, ZNF638, SAFB, YTHDC2, TMEM163, DNAJC1, DNAJC9, TMOD3, SPDL1, SLBP, HSP90AB1, DENND4A, CAD, ZNF224, SKIC2, TNNI3K, ENSA, NSRP1, NUCLEOLIN, AGFG1, NAV1, EIF4EBP1, HNRNPUL2, PPP4R2, MBD3, BBX, PHF3, TJAP1, C2CD2L, PSIP1, JUN, EVI5, SRP54, GPSM3, AFDN, SAMD4A, CENPB, RBM10, CLIP1, PI4K2A, FIP1L1, UNC13D, GTSE1, HDGF, MAST2, TAOK3, TRIM32, IMPDH2, USP32, METTL25, PDIA6, FRYL, GATA5, CFAP141, BZW1, PRR12, CDR2, PAWR, PDLIM2, OSBPL8, DTD2, WDR44, DENND4C, XRN2, NECAP2, HACD3, EPB41L2, VPS51, ZC3H4, GFPT1, NOP56, RIOK3, SSB, PHAX, PWP1, TACC3, PAK1, SRRT, PARG, WDFY3, PHKB, SLC35G2, SUZ12, CEP170, NUP153, MIDEAS, PRKCA, ARHGAP29, ACSS2, BAD, PRMT3, EFHD2, MAST3, ICE1, GINS4, RIC8A, OTUB1, SNAPC5, SYNRG, XPO4, PXN, SMARCC1, HMGA1, KPNA6, CPEB4, HTT, EEF1B2, PPP1R12A, TLE1, DNM1L, HAPLN2, OSBP, KIAA1143, SORL1, SIPA1, HIVEP2, EPHA2, ADRB2, CTTNBP2NL, CDCA5, GPS1, CCDC43, SURF6, RAPGEF2, HDAC7, OSBPL1A, NIBAN1, GNG12, SHCBP1, LARP7, CXCR4, PYGO2, RFC4, UNC50, KIF13B, SSH3, SNTB1, ECE1, SETD4, HERC2, PCIF1, TERF2, PRPH2, TAF1C, UBAP2, KRT80, HDAC2, TENM2, NCOR2, ZNF217, PKM, GBF1, THBS2, ASPSCR1, ACD, CASC3, PACSIN3, HNRNPA3, POLD3, BET1, TPX2, STARD13, MCRS1, PVR, HLA-B, TANC2, ZFAND5, PHC3, TMX1, DBNL, KIAA1671, DNPH1, MAGEB5, NAP1L4, TARBP2, TUSC1, ALG14, NCAPD3, ARAP1, CDC37, OSBPL2, SH3KBP1, FKBP15, UNC5A, KIAA1210, ITSN1, AKT1S1, HLA-A, PRIM2, PGRMC2, MAP1B, MIOS, DDX17, TPBG, ABI2, FNBP4, HABP4, UBR4, PRKAR2B, RIOK2, CCNY, PDHX, ZNF681, SMCR8, CCDC88A, SHROOM2, RASSF1, TOM1, RFC1, REEP4, LMBRD1, RNF123, DCUN1D3, AHSG, CD2BP2, PSMB7, NUMB, FLNB, ZNF654, RBM33, MT2A, RPLP2, GCHFR, CLEC1B, WRAP53, GXYLT2, PLTP, MGA, CHAF1B, RPS3A, TOMM70, BPTF, ARHGAP5, USP16, MYO18A, HARS2, LMNB1, SAAL1, ADD1, EML5, H1-10, RALGAPA1, TIAM1, RETREG3, ENPEP, MYO5A, KCNJ16, OSBPL3, CDC26, SNRPA1, DDI2, PURB, FAM169A, PPP1R3D, NOL12, CHLSN, IGF1R, ATRIP, MIA3, PAPOLA, ZNF670, IL13RA1, CAMK4, SENP3, ZNF784, ERC1, PAK4, CLUH, PPAN, GPRC5A, CAMSAP1, SPECC1L, CHTF18, COL19A1, DHX38, EIF6, PRPF38B, SRSF9, CTTN, ANKHD1, TMEM201, TMC6, ZNF621, TCAF1, WIPI2, VDAC2, REPS1, NCOA3, ARFIP1, FNIP1, EFTUD2, ASPH, ZYX, C1QBP, GOLGA4, TRAF1, PKP2, BMP2K, ANLN, KANK2, TMTC2, UBE2E1, EIF1AD, DMAP1, TCF12, JPT1, UCKL1, PPIG, ARHGEF17, ATR, LTV1, SON, CEACAM19, TNIK, EPC2, PPFIA1, ZC2HC1A, PADI2, APBB2, EIF4G1, MIEF1, RAB8A, ANTXR1, SMC3, IGF2BP2, ARAP3, DHX8, INF2, GSK3A, SH2D4A, ZBTB7A, UBAP2L, RPL17, HLA-C, KIF13A, SYTL4, DDX53, VPS4A, INTS1, MED13L, RARS1, GLI3, ZNF687, C12orf43, LIN37, FIGN, SIN3A, PHF8, NAF1, CCDC9, MRGBP, PTPN12, ZNF22, ATG9A, C19orf33, IRF2BP1, MYOC, SEC62, NFKB1, LSM12, FBXO42, HIRIP3, VPS13C, TRIM44, ESPL1, ARHGEF12, SNAPIN, TPD52L2, ESYT2, CUL4B, EIF3K, AMZ2, FBXO30, PTCD3, CDKN1A, WDR72, TOX4, RABGEF1, CNOT12, C17orf75, DDX23, BRAF, SH3D19, RYR2, MYH9, KAT6B, SACS, LMNB2, N4BP1, ABI1, UHRF2, EIF3A, ATRX, HCFC1, JUNB, VPS4B, THBS3, LEMD3, RPL30, ELMO2, EIF2B5, RIPOR1, SLC12A1, NAPRT, MRPL40, YBX1, CTU2, ANKRD26, CANX, RBM5, STX7, SAMD7, SERINC1, MYBBP1A, DNAH14, WRNIP1, ARPC2, RXFP3, ZNF573, ATP11C, MRTFA, SRSF7, SAMD9L, HDLBP, PDLIM7, EPS15L1, OGA, NUFIP2, PGRMC1, SH3PXD2A, CIRBP, RMDN3, OTUD4, MITF, MAPK14, FBXO15, RCSD1, RC3H2, ZSCAN4, PUM1, SNAP23, HNRNPA1, RCOR1, FRMD6, CD44, CDK1, STIM2, HEYL, ME2, AEBP2, DSP, DYNC1LI2, PSMA5, TRIP10, ICAM1, RIOK1, RFFL, EDC3, MTRR, TBC1D4, RALBP1, PCNP, TEX2, ZNF800, ELL2, INCENP, ERBIN, BRD3, ARID4B, BSG, BOD1L1, MIER1, CPSF2, PRKD3, SSBP1, FTSJ3, RBM25, CHERP, SETD2, PPRC1, CDK12, TTLL12, CHD3, NUP133, PSRC1, ACACA, CASP8, RBM4, TIGD7, CSTF3, SLC35B2, ARHGAP23, BAP1, LAMTOR1, RFX7, EAPP, EPS8L2, TMEM237, STMN1, LEMD2, PGM5, TRIM25, TCOF1, FOXK1, EMSY, FBXO43, SSH2, LIN54, NIPBL, PPP2R5E, SLC38A2, CTNNA1, SHROOM3, TBCK, SLC4A7, NUCKS1, SMARCA1, RO60, CCDC88C, LRIG1, KNDC1, RETREG2, BCKDK, TECPR2, CHD4, SET, ZFP36L2, MTMR10, EIF4ENIF1, ETV6, DDA1, TJP2, GALNT14, SAMD4B, MAPK3, GMIP, HTATSF1, PPP4R3B, ATP11B, R3HDM2, PSMB10, C1orf35, PGM1, FERMT2, GBA2, RPTOR, DST, LIPE, MCRIP1, RANGAP1, C6, TMEM87B, CNOT3, SPATS2L, KIF1B, SRRM1, WDR75, WDR48, RAD50, RBM15, STRAP, TNFRSF21, ATL1, WDR3, DAXX, CBL, TBC1D10B, HNRNPC, PEAK1, GLIS3, AKAP1, STEAP4, MTCL1, SPATA2, INO80B, ITPKC, SAMHD1, SRPK1, BHMT, KPNA3, CBX8, RALGAPB, ZFP91, KIF15, ATF7IP, NAP1L1, RASAL2, SRSF8, HEXIM2, USP9X, DSN1, MYOCD, HELLS, CCNYL1, MYCBP2, RMI1, RABL6, NIBAN2, PSMA3, SRSF3, DDX21, RAPGEF6, PTDSS2, LUZP1, QSER1, CEBPZ, ASXL2, PACS1, FGF17, SPIRE1, ZFP36L1, PPP1R13L, CCDC12, NCOR1, DIP2B, RANBP2, FILIP1L, ZNF185, SAMD1, MBD2, ARK2N, FOSL1, SHROOM1, PTPRM, DEK, SF3A1, DOCK4, NFIB, LIG1, NELFB, EAF1, SPINDOC, SLC4A2, LRRFIP1, WDR55, ZNF740, GIT1, MLF2, NMD3, WNK1, SMAD2, ZNF521, ADNP, NCOA6, NOP2, NEMF, FAM13A, RBM12B, GPR68, PRRC2A, SETDB1, AKAP8, EIF3J, ARID1A, MELK, BAIAP2, MYSM1, OSBPL11, SERBP1, LIMCH1, RAPH1, ARAP2, NCAPG, RTKN, RAB11FIP1, G3BP2, HDAC4, IER3, FLNA, MAGI3, MTMR3, WWOX, MARCKSL1, SCAF11, SGTB, HOMER3, CCDC92, EPN2, MMACHC, NBN, RNF113A, USP8, FADD, SAP130, KIF18B, TMEM130, LDB1, USP28, IGF2R, MTDH, ANKLE2, PDS5A, SLC25A46, SMARCC2, ZBTB44, RTN4, FOXK2, CCDC25, APC, DAG1, RPS3, PCM1, MAPK1, CCDC85C, ZSWIM8, RPS6KA4, FHOD1, CASK, WWC3, SRP72, PACC1, ERCC5, PRKAR2A, THUMPD1, DTL, CCNL1, KAZN, NCOA7, FTH1, DDX42, CECR2, INO80E, WDR62, ALS2, ZC3H8, CCDC102A, TBC1D9B, FAT3, SNIP1, TBC1D2, MMP1, RRP8, GPNMB, DHX29, CLCC1, SQSTM1, TRIM24, DUS3L, PPP1R9A, F2RL1, PGM2, TSPOAP1, FZR1, OXR1, ROCK2, AHCTF1, BCAR3, DENR, ADAMTS12, MPHOSPH8, PAXX, PBRM1, STK4, MAP4, DNLZ, MAP1S, ZHX2, TUBGCP3, RAD9A, CFL1, PKP4, BCR, PKHD1, SRSF4, KIF23, NSD2, NAB2, RNH1, POP5, KALRN, SLF2, OSTF1, DDX46, FNBP1, HECTD2, AKAP8L, SGTA, TJP1, DHRS3, TSC2, RNF17, NOP14, EIF4EBP2, EML3, DBN1, PSME3, CHAMP1, COPA, IFI16, ANP32B, PABIR1, DDB2, STRIP1, DIDO1, RBM34, MCMBP, CFL2, SLC4A1AP, UNC79, PCF11, PALM2AKAP2, MADD, OTOF, NUP188, SHTN1, TADA3, PRKAB1, NKTR, RERE, HSD17B14, ERCC6, SORT1, WDR19, TICRR, NEDD4L, CDC42EP2, CAAP1, AKAP13, CTNNB1, MAN2B2, UNC80, NRP1, SAP30, PARD3, RPS28, PCBP2, MBP, FAM234B, EIF5, UTP20, CCDC85B, TRA2B, CPNE1, GPALPP1, MTFR1L, FAM171A1, TOMM20, PRMT2IP, CEP131, MAP4K5, PLCB3, KRR1, BCLAF1, TLL1, PDAP1, NEO1, GIT2, RPL22L1, CRBN, PLEKHF2, PI4KB, NACA, CDK17, PPP1R3A, DHX16, ALG13, IRS1, RBM14, SYNPO, TRAM1, UBE2J1, CAV1, NONO, NUDCD3, SCAMP3, DTD1, BASP1, TMF1, TTN, PAIP2, NFATC2IP, MTCL2, SUPV3L1, ZNF37A, DCLK2, LASP1, PRRC2B, TMCO1, ZMYM4, RRP12, PPM1G, PEA15, CDK13, ATP6V0A2, VPS26A, RNF4, SSX2IP, RALGPS2, NCLN, PLEKHG4, WWC1, PBK, DNAJC5, CNN3, SOCS2, USO1, MDC1, TTC28, PARD6A, CGN, EGFLAM, PANK2, AFF4, NDEL1, CIT, SEMA4D, ETS1, ATG2B, PML, SCRIB, OSBP2, GNG5, KLC3, DBR1, SH3BP5L, WWP2, GTF2F1, TLE5, MOCOS, MACROH2A1, DMRTA1, DYRK1A, R3HDM1, PRKAR1A, IL1B, USP36, RNF20, RIMS1, EIF3D, GTF2B, GTF3C3, ZDHHC5, SNX7, RNF169, SLAMF1, GAPDH, BICD2, PLEKHN1, DCAF6, PAICS, SMARCA5, MFAP1, ZC3HAV1, CDC42EP1, ADSL, ARHGAP21, ELK3, ZNF777, CCDC86, MAP3K20, VIM, PARD6B, ARHGEF26, H1-4, SLC20A1, PLEKHG3, H1-2, RAI14, SPTAN1, WASHC2C, CDCA7L, FRMD4A, PHF2, ZFYVE19, PHF6, NPM1, VIRMA, ROCK1, LSM14A, PEX1, DLL1, SH3RF1, CAVIN1, RAD23B, C1orf116, ZNF862, INTS10, USP39, SNX29, ZNF674, FUBP1, SLC38A1, PPP1R21, HSPB1, UTP18, FLNC, NPSR1, GGA2, UFD1, SGPP1, TRIP12, MKLN1, DCUN1D1, NBAS, ERF, GPATCH1, PTPN2, SLC9A1, TAGLN2, ZNF669, CEP112, PGM3, ARRB1, DLGAP5, HUWE1, ARHGAP39, NOSIP, UGT2A1, SP4, LMNA, PODXL, EMD, LIMD1, SCAF4, CAST, APBA1, EHBP1L1, SMAD7, DSTN, LARP4, MAF1, NOL8, CRYBG3, C1orf226, DCP1A, APPL1, RPS17, MED1, TAB2, CYBRD1, FAM111A, TOP2B, MVB12A, OTUD5, THOC5, STARD3NL, LRCH4, PPME1, TNIP1, MACF1, FMNL1, VCP, BRCA2, UNG, AKIRIN2, YJU2, TFAP4, STK11, HIPK2, IRF2BP2, SH3BP4, JCAD, LRRK2, BLTP3B, PRKCD, SF3B2, TEAD1, USP6NL, LRBA, ABRAXAS1, UCHL3, TPR, MPRIP, IWS1, SPTBN1, KDM5B, DNM1, FNDC3B, CKAP4, RALY, GINS2, IL1RAP, ANAPC1, LETM1, TNS3, BCL11A, PROSER2, UBE2E3, ACIN1, ANKRD54, PHF12, CLNS1A, FAM227B, DPM1, GTPBP1, MED19, ARHGAP45, FBXW9, NKAP, LPAR1, CDH15, SHC1, EEF1AKMT1, UFL1, AJUBA, KLC2, NOPCHAP1, HNRNPD, CASP7, ARHGEF28, TMEM63A, SMC1A, GTF2I, CLIC6, CLK3, PUF60, PPP2R5D, DCK, ARHGEF2, STK39, AKT2, RBPJ, LATS1, TMEM245, PRKAA1, SRPRA, HNRNPUL1, XRCC4, EIF2A, SMARCAD1, ABLIM3, MCM3, DMP1, ZPR1, ESYT1, STT3B, ZFC3H1, KRTAP16-1, DLGAP4, POU2F1, NAV3, PSMD2, TET2, RBM8A, SNX17, RRBP1, PDSS1, NDRG1, CREBBP, RPRD1B, APBB1IP, CCDC116, ZDHHC8, PPA2, DLG1, PPP1R18, PLEC, SCAND1, BAZ1B, NEXMIF, CCNE2, ACLY, RYBP, VCPIP1, PUM2, PTGES3, ARMCX3, KPNA2, PHF10, RHBDF2, SBNO1, RELB, SNRNP200, USP1, ZRANB2, UBL4A, USP10, NOTCH2, OSMR, SDF2L1, TOMM34, SUGP1, DNAJC21, ITPRID2, ANAPC4, PPIP5K2, REEP3, PNKD, ZNF622, RACGAP1, SLC12A6, MAP4K4, PDCD4, KLF16, UBE2O, RBMS2, SHB, CAVIN2, DYNC1LI1, MTHFD1, MYO9B, RBMX2, FXR2, USP24, G3BP1, AAK1, ARFGEF2, GORASP2, DYNC1H1, ITPR3, EVA1A, TOR4A, CIRSR, PPP4R3A, KDM6B, AFTPH, NFATC2, SNW1, SIPA1L3, NDRG3, FAS, SYNM, PRPF3, SPAG1, EME1, AAGAB, LPXN, IGSF10, LRP12, VAMP4, AATF, DDX10, PPP1R35, NMT1, TBC1D2B, NELFA, FNTA, CLMP, PPFIBP1, CEP97, RNASE1, CEP43, PCYT1A, NEDD1, CCDC137, CHCHD3, GREB1L, DNMBP, TXLNA, SRF, LSR, TP53BP1, MEF2D, GTF3C4, C9orf78, POP1, PPHLN1, YWHAE, OPTN, PNKP, ABLIM1, GAS2L1, FOXO3, RTN3, RAVER1, MYH13, DNTTIP2, SLC1A5, SMG9, MECOM, OR9A4, KDM1A, LARP4B, TRIM33, DDX41, CCDC175, FARP1, SRSF1, TGFBR2, ZBED4, PFDN4, TP53, NCOA5, DDX24, CENPU, PIEZO1, DDX47, SURF2, TOE1, TMEM45B, ZFR, APIP, EIF4B, ST6GALNAC1, ZNF318, MFF, KHDRBS1, ZC3HC1, VDAC1, MINK1, SCAMP2, CDH11, PALLD, CAMSAP2, LPIN2, CWC22, ILRUN, GCN1, RPL12, DKC1, PRDM1, ADAR, SAP30BP, LRRC8B, MLLT6, BTN3A2, KCTD1, CDC27, PDCD5, CHMP2B, POLR2M, CNKSR2, GPATCH8, LYSMD3, ADAM17, AP3D1, CCT2, GIGYF2, GCFC2, UNC13B, ABCC4, ASF1B, CDC42EP4, PRR11, DIS3, DOCK5, NASP, KLC4, IBTK, PSEN1, RSRC1, KMT2A, SPEM2, L1CAM, TMEM184B, TP53BP2, TELO2, KTN1, MRE11, IFT38, PTPRA, BORCS8, DTNBP1, SLC35H1, SRSF11, ARFGAP2, CDC42EP3
Column: pone.0283047.s002.xlsx-Sheet1-Gene_names
Caption: in TNBC, phosphoproteomic analysis was performed on MDA-MB-231 cells (Fig 1A, S1 Fig and **S1 Table**)  All phosphoproteomic targets.(XLSX)  Click here for additional data file

Genes (261): WRAP53, CD2BP2, ASPH, UBR4, KLC4, RRP12, ANAPC1, ACACA, NUP155, ARK2N, CCDC175, HDAC1, PDLIM2, EPRS1, UBAP2L, AAAS, WDR44, GATAD2B, WAC, DCAF8, EFTUD2, CHMP3, PSEN1, HCFC1, DPYSL2, ETS1, FMNL2, LUZP1, EHD1, MAP3K7, ESF1, OSBP, SLC9A1, MAVS, RBM4, WAPL, STT3B, GTF3C4, ERC1, IL6ST, FLNA, VIM, GBF1, NCAPG, NUDCD3, EPHA2, YTHDC1, CLIP2, NRDC, UCKL1, OSTF1, NUMA1, STRN4, EHBP1, PSMA5, KLC2, LIG1, SKIC2, QSOX2, NAP1L4, LAMTOR1, LMNA, MARCKS, RRM2, MTDH, EIF4B, MEF2A, PROSER2, ANKHD1, NUP98, CLASP1, TOP2A, MAP3K2, TMPO, CAAP1, CCDC88A, NUCLEOLIN, AAK1, STMN1, ZFYVE19, BLTP3B, UHRF2, NFATC2IP, FHOD1, SRSF4, LARP4, ACIN1, ATG4B, KLC1, ARHGEF28, RBM6, PDCD4, ARHGEF2, DYNC1LI2, DDX10, FLNC, EGFR, AKAP8L, FADD, RBM15B, RTN4, IWS1, STK10, ZC3HC1, BRD3, MPHOSPH8, MCM2, MAP1S, C1orf52, CARMIL1, TPBG, DLGAP4, PNISR, ILF3, PWP1, PGAM1, STAT1, ADD1, TMEM87B, PCBP2, SEC62, PCYT1A, LMO7, MTFR1, MAF1, PRPF3, CBX3, AHNAK, MRC2, EHBP1L1, TNFRSF10D, CEP170, USP7, SIPA1L1, ZBTB7A, CDK12, RCOR1, FAM114A2, PKN1, TACC3, NIBAN1, LRRFIP2, HTT, UBE2J1, U2AF2, RIPOR1, ERBIN, TUBA1C, RFFL, RPTOR, RO60, WDR62, CTR9, RRP1B, RBM34, CHMP2B, LMNB2, MCRS1, SUPV3L1, TOR4A, GPATCH8, HDAC4, CD44, NFIC, OTUB1, WWC1, NBAS, TAOK1, LARP1, MAP1B, CANX, MAP7D1, LMNB1, MCM4, PGM3, STARD3NL, SNX17, GIT1, CTU2, PRPF38B, ZYX, DKC1, FTSJ1, UNC13D, CHAMP1, SPTBN1, CLN6, CHLSN, IRF2BP2, LEO1, EIF3J, ATXN2L, ATG9A, KPNA3, EIF4G1, MAP4, TMX1, SDAD1, MBD2, FLNB, ZFP91, CCNL2, HSPA4L, SPDL1, EBAG9, SRRM2, SMAD2, TJP2, STIP1, MVB12A, MAGI3, FAM53C, AMPD2, EPB41L2, LARP7, NOC2L, KTN1, MAPK14, SSR1, RAD9A, MACF1, VEZT, HUWE1, PEAK1, HSPB1, SUZ12, TP53, PDAP1, HDAC2, REEP4, MPZL1, EIF3K, ARID1A, CAV1, GPSM1, HNRNPK, ATN1, TMEM245, SRRM1, SLC4A2, HMGA1, RCSD1, MAPK1, TCOF1, FRMD4A, ARHGEF12, RRAS2, SF3B2, SUPT5H, EDC4, CNOT12, EIF3B, ARHGAP1, DNAJC9, HNRNPUL1, SQSTM1, PLEC, NOP2, STAT3, ARRB1, PALM2AKAP2
Column: pone.0283047.s003.xlsx-sign_in_1_condition-Unnamed_2
Caption: analysis identified 307 unique targets with statistically significant phosphorylation (P<0.05) changes (Fig 1B and **S2 Table**)  Phosphotargets with statistically significant changes in phosphorylation in at least one treatment condition (P<0.05 in green).(XLSX)  Click here for additional data file

Paper: PMC10171695
